Paper: PMC12775818
Gene lists read by software from the paper's tables and supplementary files (Rummagene). Names were converted to human gene symbols, whatever the organism studied; row order is not kept.

Column: mmc2.xlsx-Tab5-2000-2025_QIAGEN_All_rights_reserved
Genes (802): FOXO1, RAB2A, PLA2G2A, PHB2, SLC2A5, TCOF1, GABARAP, PLN, CD300LF, CAMKK2, SLC5A5, IRS2, SRF, CHTOP, GFI1B, MCTS1, NCOR1, HSPB8, IL5, BCKDK, GNA15, YARS2, TEAD1, SPNS2, ACADS, KSR1, EDN1, FOXA1, MED13, SACK1A, PTGES, UQCC3, BACH1, TFRC, OGDH, ADIPOR1, MAP2K1, NFU1, NSG1, IKBKE, DUSP8, CHCHD10, EID2, APP, ZNF76, HBP1, OGDHL, POU2F1, ADAM10, OXT, IL10RA, NFYC, LIPA, NELFE, WNT2B, PHF6, STAT5B, DNMT3B, NUDT1, NELFCD, FGF21, MEX3A, MYLK3, ROR1, MYCL, NFE2L2, MBNL2, PLIN1, MET, INPP5D, ABL2, GHR, HBA2, NDRG2, CD247, HDAC1, NR4A1, PRKD1, TIGAR, SP110, NFIA, METTL14, ZNF433, NPTN, PIK3R1, SELENOS, NDUFAB1, RPL9, SLC35D3, FOXA3, PPP1R35, NFAT5, HADHA, FA2H, MUC1, IGBP1, KDR, TFEB, PTGFR, HSPA5, EIF6, ETV5, LGR5, MTOR, PRKCA, SLC16A1, CD40, HMGB2, GADD45GIP1, DCBLD1, SKP2, CSDE1, DYSF, RBM20, LEP, MYC, KAT2A, AQP1, MAP4K4, SRC, PRL, PCYT2, PPARA, TCF25, FHOD1, PROM1, SLC16A2, PEBP1, MYH3, PRKN, C1QTNF2, TSPO, MSTN, CD2AP, BUD31, HAX1, KLK1, LPL, BTG2, RAB4A, HNRNPK, RBM14, VARS1, SPRYD7, BACE1, RORA, NR4A3, RELB, FOLR1, SF3B1, NOL3, CHM, CACNA1C, ASXL1, APOC3, ZFHX3, BARX2, SPP1, ARFIP2, ADAM15, PRKAR1A, P4HB, C1QTNF1, CNR1, KAT2B, ERBB3, PNP, PDE1A, CYP7B1, MTDH, TGFBR2, PITPNB, ELOVL5, INHBE, SOX5, SUCNR1, MED30, TCF7L2, EIF4E, ELAVL1, TGFB2, PCTP, SPARC, TOR1AIP1, PRKCG, KMT2D, HRAS, ISCU, APOE, SOST, PAK4, HSPD1, BRAF, CSF3, CD28, NELFA, TXNRD1, INS, TMT1B, ZHX2, ALDOB, ACACA, FGF10, HIF1A, PITX2, AZGP1, VPS29, PCK1, CCND1, MXD1, CCT4, MED26, PTH, OVOL2, STAR, CTF1, CLPP, TRAIP, EID1, RADIL, AHR, SOX11, THRB, ZNF106, MYZAP, PI4KB, MAS1, GNA12, ZBTB20, CABIN1, DENND5B, UCP1, TGFB1, EIF2AK4, QRFP, RNF185, CTNNB1, AGTR2, DEK, KDM4B, NCF2, AGTRAP, PIK3C3, MMP12, PREX1, SLC4A5, NSUN6, LAMTOR1, TXNDC5, ZC3H13, BCL2L1, PRKCB, LMNB1, ABCG2, NOX4, FXN, CRTC2, ELF5, CD248, PI16, TRIM2, PSME3, AKT1, NFYA, MAP2K6, SCAP, NME1, TUBB3, SLC12A6, SIAH2, ARG1, GFRAL, CDKN2A, MED1, SP3, NFIX, THBS4, LONP1, ABCD1, NR3C2, CYP1B1, RBM39, FFAR1, LDLR, ITGB1, NKX2-3, SOCS2, CDKN1A, DNM2, ESRRG, BSCL2, CHKB, NR1I3, MGLL, RAC2, DNAJB11, MAPK14, STK24, NAA10, TEAD3, FMR1, TLN2, UBA3, SLCO1C1, CUL4B, BMP1, TMEM116, MLXIPL, GPX1, HSD17B4, MAPT, GPR151, GATA4, FMN2, H1-1, EHHADH, RIPK2, YAP1, FLNC, NR1I2, ATIC, PRKAG3, TH, E4F1, SEMA7A, VCP, HFE, ABCC8, MMP11, FUNDC2, PPARGC1A, ALAS2, RICTOR, ARID1A, CYP1A1, CDK6, THRA, AR, FADS2, SIAH1, SLC27A1, PJA1, ISG15, EPAS1, PPP1R12B, CREB1, GFER, HNRNPH1, PTP4A1, EP300, ANK2, SYT11, KLF15, MEF2B, IFNA2, CDC42BPB, CARHSP1, RYR1, HMGN5, STK11, SDHB, RET, GBX2, SMARCAL1, DMD, EIF3F, RAMP3, CASQ2, PNPLA2, MEF2A, SMYD1, ESR1, SAR1A, INSR, NTRK3, IGF2BP1, NCAM1, ICMT, STAT5A, ARFRP1, HDAC5, IL33, MACROH2A1, NAMPT, CMTM3, RB1, ZBTB7B, ALDOC, MYOCD, NDRG3, PPARG, CPT1C, ELOVL3, ZBTB22, SMAD7, EPRS1, NCOR2, COPS5, UBD, IRS1, MPG, HMOX2, BCL6, HOXA10, HSF2, MTTP, YWHAG, GAST, PBRM1, PLA2R1, CPT1B, PYCR1, HSF4, ACTN4, RORC, BRD4, SYVN1, DNMT1, ELOC, UCHL1, PDX1, CLUH, TGIF2, SP1, NIBAN2, CA9, NTF3, SFTPB, PNKD, NF1, ANXA9, BCKDHA, SMARCA2, NOS2, PALMD, NR0B1, HPN, EFEMP1, IDH1, DARS2, OMA1, PARG, UCP2, PLXDC2, CFB, SOX2, SULT1E1, SLC27A2, TBX5, ESRRA, NAE1, SMAD3, NR1D2, IL15, FMO3, NR3C1, UMOD, STX18, CRISP3, TRIB1, XBP1, NEDD8, VEGFA, LIPE, CDK4, CST5, MYO1C, FGF19, RAPGEF1, HMGN3, FREY1, PACS1, CD38, FOS, ATP5IF1, BDNF, ATF4, SOAT1, SENP2, CSTB, NR1H4, VHL, TLE3, OGT, RTN4, TFAM, TEF, GTF2B, CCR2, KCNJ2, POLR3G, ITPR3, MYH1, IGF1, FHIT, HNF4A, RAB11FIP1, DUSP1, TXNIP, LGR4, PLA2G12A, VDR, NEDD9, ACOX1, SSBP1, WWP2, HGF, INPP1, UBE2O, PRSS3, NR5A2, PERM1, PAX3, SELENOI, CNBP, PDK4, UBQLN2, SMARCA4, NRIP1, CD44, ATG7, FAM117B, ECSCR, SLC1A5, MBNL1, CHD1L, POR, FKBP4, WNT3A, MKNK1, RCAN2, GSR, KLF6, LTBP2, PRUNE1, BNIP3, SKA3, TCTN1, WDFY2, PPARD, TEAD4, CCHCR1, MAP2, MLYCD, GCG, RPS4Y1, SNAI1, DGAT1, CLIC4, EXOC8, IREB2, ASXL2, ACLY, CRYAB, ZBTB16, NOTCH3, H1-6, FANCD2, MAPK1, WT1, TRAP1, VEGFB, ESR2, COPS6, TRIM68, ADIPOQ, CXCL8, MYCN, SETD3, FOXK2, BCO1, GHRL, HUWE1, FASN, SNRPA, SNAI2, TSC1, ATP2B2, SLC18A3, PDE11A, LRRC59, COLQ, RARRES2, VCAN, CLCN5, GATA6, PKM, TRMT13, HSD11B1, KLF11, CBS, SOD1, HSPA9, LDHA, PSEN1, MIMS1, SIRT3, MRPS5, USP14, MEF2C, RABIF, PEAR1, FABP1, CFTR, SIX1, FBXW7, MYO1B, NOLC1, UFM1, HAND2, IDH2, DYRK1B, CNOT3, SEPTIN5, TNF, PIK3CD, NRG4, TNNT2, AKR1C1, HNF1A, SDR16C5, ACOT12, PPOX, E2F1, ZNF143, ERBB2, OGA, EPN3, GIMAP5, HDAC3, S100A8, SLC30A7, THRSP, MAML1, ATP5F1D, OSM, BAG3, IL6, GCK, TAFAZZIN, ANGPT2, PPP3CA, PPARGC1B, LDHB, SCP2, OXGR1, RCAN1, GABARAPL1, CEACAM1, NPR3, SRSF1, EEF2K, MBTPS1, HELLS, SALL4, WWTR1, HK2, CYTL1, AGMAT, C1QL3, INSIG2, NID1, TP53, MFN1, PLIN5, TBX3, COL6A1, IGF1R, ETNPPL, SF3B4, SREBF1, ABCA3, WNT16, ARNT2, SMTNL1, RXRA, CMYA5, SERTAD2, BCO2, PKD1, RARB, NR6A1, NOTCH1, NOXO1, AK1, FOXA2, FAS, EXOC5, UBA1, MCOLN1, NRG1, FH, KLF3, LMNA, SRSF2, AAMDC, PINK1, CLPB, IVNS1ABP, SETD2, MYOD1, CIDEC, FFAR3, TSC2, USF1, SLC25A13, COL11A1, FABP4, DNMT3A, DUSP9, DHX36, FST, PML, KDM8, IL3, SRFBP1, STOX1, PNPLA3, MECP2, CRIPTO, KRAS, MEF2D, CEBPB, IMMT, GH1, EGFR, GABARAPL2, REL, SLC40A1, DELE1, TRIP13, ACAT1, SPRED2, FOXO3, RXRG, CUL3, IL1B, IFNGR1, ATP6V1A, KDM5A, GPD1, KLF1, BECN1, FLT1, HIBCH, DDX5, NUBPL, GDF15, HSF1, TFAP2A, NR2C2, WNT10B, POU4F2, TMEM208, MAT1A, SLC2A3, GFPT2, RAB12, CIP2A, STAT4, PAX5, CLCF1, TARS2, ALDH2, HTT, LILRB2, CCNC, STK25, EEF1G, NUDCD3, SIRT1, RCE1, ARNT, CHCHD3, HSD17B13, RHEB, PSEN2, HVCN1, RFX6, CAVIN1, CHCHD5, MEDAG, SREBF2, AGT, PTEN, ERN1, AGPAT2, TRIM31, SCN1A, IL4, STK36, CERT1, MYL2, MIEF2, PSMD10, YY1, SNCA, OXTR, RPTOR, NCOA3, SKIC2, DUSP4
